Paper: PMC8297424 (part 2 of 2)
Source: Rummagene, which extracts columns of genes from supplementary tables. Genes are given as human symbols even where the study used another organism, and not in the table's order.

Column: iovs-62-9-24_s004.xlsx-Table-S5-Table_S5_Markers_for_clusters_shown_in_Figure_2l
Caption: any adipogenic-like cells at 0, 5 and 31 days of culture (Supplementary Fig. S2a–c, **Supplementary Table S2**)  Supplement 4
Genes (1890): LRMDA GPX3 UBE3C COL1A2 CLK4 CUX1 EIF1 PCNX4 RPS9 PHF21A SPCS2 GNG2 RSRP1 RPL13 RPL36A CRYAB RFTN1 BRI3 NSUN6 NUDC TSPO ECM1 RPS11 ACOX1 RPS17 ENOX1 GADD45GIP1 TLN2 SRSF4 MIF SLC25A6 JAK1 MYL6 SIK2 COPS8 SIPA1L1 CHMP2A HINT1 SLC9A9 KAT6B CRLF3 COA1 ANKUB1 ZNF438 PSMC1 DTWD1 HDAC8 ADAM12 TPM4 RPS6 JAZF1 CHL1 MBNL2 SSR4 YWHAQ HLA-B DPYD PCSK5 RPS24 HNRNPR APBB1IP RPS20 MAP1B SH3PXD2A JUN ARF4 ARHGAP5 PIK3R1 IGF1R TSC22D3 RPS29 ATP5F1B UQCRH MAP2K2 SELENOP ELOVL6 BTD C1R HLA-C WDPCP RAB1A BMPER CAVIN1 FAM13A C1GALT1C1 TMEM132C RPL37A FADS2 GAB2 HSP90AA1 KIAA1958 ZBTB20 RASSF8 ERV3-1 CALM2 C7 XRN1 COX5B FER SCD C1GALT1 ACVR2A COPB2 RNH1 FBXL2 NDUFA11 OPHN1 DKK1 MRTFA PPP2R5A TPR COX6C GCLM PRKAG2 MRC2 RALGAPA2 TNRC6A SRP14 TPI1 RPL26 RPL22 YAP1 ARPC2 ISCU PRICKLE1 KIF13A HNRNPA1 SLC25A5 ATP5PF KMT2C SAP18 EMC3 BMPR1A DCAF6 EIF3A RPL30 COMP TCF7L1 ZNF638 RAB3GAP1 PGK1 EFEMP2 ATM DDB2 MT-CYB FOXN3 MMP14 S100A11 NGF ZNF462 EEF1B2 WASF3 NAV1 MDFIC UPF3B RIN2 CDK4 RRBP1 ANO6 MT-CO3 ACTB IL6ST CBR1 SORBS1 SLC16A7 HP AQP7 C2CD2 TGFBI EPB41L4A EDF1 SDF4 NKTR DYNLL1 UQCR11 SMPD1 RABGAP1 PARD3 TSTD3P P4HA2 RPL35 AAK1 ECHDC2 PPARGC1B YWHAB G0S2 CREG1 CAP1 RICTOR KLHDC10 SESN1 RPS15 H3-3A ADI1 PRPF39 SETBP1 FBLN2 NQO1 ARHGEF3 KCNMA1 XRN2 MDH1 VDAC1 SPART LGALS3 DNAJA1 IGFBP2 GNAQ SPATS2L DDX24 S100A4 POU2F1 MRTFB COX7A2 MDK PLAAT5 ARB2A LPP ALDH1L1 MNAT1 JTB DNAAF9 SPECC1L ARID5B NHS MEF2A PRUNE2 MT-ND3 PRXL2A ME1 PUM2 AQP3 MCPH1 CD36 RPSA CCT8 EIF3I NLGN1 ATP6V0E1 IGF2BP2 FGFR1 HSPG2 PHPT1 COX7C PTMA LAMTOR5 GOLIM4 HSPB1 QKI PPA1 MOSPD2 WDR83OS MLXIPL FZD4 DIP2B USP53 SKP1 SPATS2 RBM6 RFX7 EPS8 NDUFAF3 MYOF EIF4G2 AHI1 CHCHD10 MAML3 EXOC6B MMP19 RFTN2 LRP6 LMAN2 HIGD1A SLC60A2 CCN1 TMCO1 ESF1 WASF2 PTGDS SETD2 TLE1 SAMHD1 FTO MYDGF HOOK3 PSAP AFF1 LEPROT LMAN1 SCRN2 MYO1E NSD3 RPL10 HSD11B1 ZNF148 FASN PLIN1 PABPN1 RASAL2 PRKG1 EMILIN2 PAPPA STK38L YLPM1 APLP2 BPTF BTBD9 YWHAE IL17RE MT-CO1 PTPRF CSAD FBN2 BCKDHB NR2F2 TXNIP ID3 CACNB4 PDE7B MLLT10 PTPN4 BAZ2B SOS2 CTNNA1 MYL9 APP DDAH1 FOXJ3 NMT2 GMDS NIPAL2 GCC2 ARHGAP31 RANBP9 CSGALNACT1 ARID1B DST KLF9 PTX3 TRMT112 DYNC1I2 RRAGA SBF2 ATP6AP2 TBC1D22A ELMOD3 MYCBP2 AP2M1 AOPEP SH3BGRL3 SLC7A6OS MINDY2 SSBP2 SEPTIN7 MEF2C UBE2H BTG1 MEST HNRNPK HTRA1 ZSWIM6 PTPRM ARHGAP29 BACH1 SVIL MRPL51 EMP3 ZNF385B ITM2B LDHA DHRS3 CFB RPL34 SFRP4 BTF3 AKR1C1 FABP5 SLC25A37 TEAD1 RPRD2 RPS12 TTC19 RTN4 HACD3 NOVA1 EMG1 DDIT4 MOGAT1 EID1 HSPA8 PPP3CC MAML2 ADIPOQ HLA-A PTK2B PLCL1 PFDN5 NUPR1 RUFY3 GAS6 IGFBP3 RREB1 ZNF280D FBXL20 RPL19 PLIN3 TMED9 RPL27 PLAAT3 MBD5 TBC1D16 SH3RF3 YBX3 PLPP3 NEDD8 AHCYL2 C14orf180 GPX8 WRN ECHDC1 RC3H1 TSHZ2 STK39 ARHGAP6 PPP1R12B TMBIM4 TUBA1A TSPAN4 IFI16 CCDC66 TRIO WWOX ANXA1 NFE2L2 DENND4A RBMS3 RPS27L UTRN HADHB RACK1 SDCCAG8 SDC2 CYB5R3 JARID2 ITSN1 FRAS1 CYGB MARK3 FMNL2 ITCH PTEN SVEP1 EMP1 SLC1A5 IP6K2 PTK2 SSR3 PSD3 OSBPL11 ECH1 ALDH9A1 ZHX2 EPC1 SLC38A2 PTMS UBL5 ROR1 ERH PDLIM5 PHB1 AEBP2 SYF2 ACAA2 SLIRP CHST11 CDK13 NPM1 HSP90B1 YIF1A HECTD4 LY6E FNIP1 PNRC1 RPS23 SLTM SEC61G GPNMB CGGBP1 UBE2E2 UQCRC2 RPL10A PCOLCE CD9 IL1R1 RPL11 SOX4 GAS2L3 NF1 RAN NCOA3 TLN1 VKORC1 KIAA0825 EFEMP1 EEF1G ZFP36L1 PRKD1 IDH1 C1QTNF1 CHD9 ADAMTSL1 KTN1 ACACB ABCA8 ABCC9 FAM13B RSU1 MRPS21 MT-ND1 CHI3L1 CASK WDFY3 ZFP36L2 ATP5MK NDUFAB1 AKAP13 PTBP2 CIDEC CLMP COX7B ZEB2 PDXDC1 CALU C1QBP MEIS2 FGF7 NR1H3 AGAP1 UBR2 LAMP2 PDCD6IP MKLN1 MECOM TIMP2 PDE3B BRAF PSME1 GSN RPS7 SEMA3A PLIN2 CAV1 WDR70 LGALS12 PSMD8 TMEM45A KDELR2 NDUFB2 CLASP1 SQLE NME2 ANKIB1 SIRAL2 VWA8 ZFHX4 UBXN2A TGFBR2 EHBP1 MEGF9 GSK3B TXN DCLK1 ADAMTS1 SEC62 REXO2 HK2 CPNE3 NARS1 CBX6 ATXN2 CAPN2 RPL21 DPP7 ANKRD17 ATP6V0C SLC7A6 ACTG1 MARCKS CAMKMT BRWD1 FBN1 ARHGAP24 SAA1 RPL28 PLXDC2 ENAH RPL4 THSD4 CARMIL1 DCXR NUCB1 FBLN5 MFAP4 ADAMTS2 CELF2 HMGB1 NCOR1 KAZN NSMCE2 GLCCI1 EMILIN1 MTHFD1L EPHX1 HADH ABCA1 ITIH5 PSME2 ATP5MG PPM1B NR3C1 FHIT TMEM59 IBTK DYNC2H1 UBTD2 HOOK2 TMEM135 SAMD4A COPE PNISR BMERB1 OMD SELENOS VGLL4 ZNF207 KLHL29 ATP8B1 CENPP LYST TMA7 SORT1 TTC39C PPIC ANK3 SRPX2 SLMAP FRYL EIF2S2 MTAP RIGI FBXO32 LIPA RAB6A C3 PHF14 ARL15 CAVIN3 PBX1 NUCLEOLIN GLUL TUBB ACADVL TBCK HEXA COL5A2 MAP3K8 ATP1A1 PRDX5 HIF3A EIF4G3 TUBA1C UBC CUTC SNX1 RPL15 GPHN PDK4 TMED10 SPCS1 SNRPD2 RABGEF1 OAF RASD1 OST4 TRHDE PSMB3 PDZRN3 FILIP1L FTL ZNF654 RPL13A HERC4 PSMB4 RTN3 EFNA5 MTERF4 FCGRT KDM6A ELF2 PPDPF PHLDB2 TUBB4B ARMCX3 PMP22 TRPC1 ANXA11 TENM3 PRDX4 SNAI2 RPS4X RPL9 FBLN1 UQCRB SRPX MVD ACSL4 LRRC17 EIF4E TAF1D PCM1 RDH5 CANX MED13L RPL5 TOMM7 NUCB2 GPD1 SNTB1 MARCKSL1 ARPC3 CAMK1D TMTC2 MFGE8 CYP1B1 SRPK2 C11orf58 RAB7A DYM RPL41 VTI1A PRKN RB1 PLA2G2A FUT8 ANAPC16 CALD1 DBI NCOA7 NBEAL1 PA2G4 COX4I1 PDZD2 METTL15 PYGB ANKRD36C SESTD1 PEAK1 SEMA3C RRAS FOXP2 GAB1 TCF7L2 AK4 ELOB CACNA1C MT-ND6 CCDC14 DNMBP PIAS1 HDLBP LMOD1 LGR4 LEPR IGF1 COX5A GGT5 NCOA2 SF3B2 DAB2 AUTS2 SYNE1 THY1 PDSS2 EEF2 TAOK1 NPDC1 RPS26 CCDC18 TSPAN5 ANAPC11 FLNA ISLR ARLN TUBA1B EHD2 CD59 APOD MAGI1 CFD CXCL12 PBRM1 DENND5A RALGAPA1 TMED5 CTSD BABAM2 PPP2R3A ERC1 PSMD2 SFRP2 RPL14 SF1 PNPLA2 EPS15 KANSL1L PSMB5 TTC17 TNFRSF1A BCAS3 WAC GYG2 TALDO1 CHD2 LDLRAD3 PLXNA4 FRS2 RPL24 MGST3 GNAI2 ADIPOR2 PCDH9 RPL38 GPC6 PDE4D ARHGAP26 TMEM98 ZNF721 UACA TCEA1 ANGPTL4 UPF2 HECTD1 CCNY ACER3 FIBIN CPLANE1 IRS2 CALR LRRN4CL AKAP12 MDM2 SSR2 CPEB4 SUMF1 PHYKPL CSTB TFPI FAF1 PRDX1 DNAJC8 TNRC6B IGFBP6 MT-ND2 MAP4 SEPTIN2 PALM2AKAP2 CTSA AEBP1 AMBRA1 STMN2 ATP5MJ ATRX ZFHX3 HSD17B12 NOTCH3 BCAT1 P4HB RBFOX2 PARD3B ADAMTS5 ATP5PO TNPO1 PCYOX1 TBC1D5 PLAT CNN3 TKT ASH1L SCPEP1 MAPK10 IGFBP4 IFITM2 RBMX HNRNPC ARHGAP21 PHACTR4 RPS18 TPT1 PNPLA3 MGLL NPC2 ST3GAL1 GHR BCAP31 ARIH1 TF ARID4B GRK5 COL4A2 RCN2 EVA1B COL6A2 DENND1A PLCB1 ATG7 ARMC8 BTRC SRRM2 PLD3 UQCRC1 LMO7 EPRS1 TFDP2 SQSTM1 TGFB2 CD63 POGZ R3HDM2 CEBPD KRTCAP2 CCNH USP47 WSB1 GLUD1 ITFG1 MICU1 KDELR3 PCOLCE2 TXLNG HNRNPH1 APBB2 S100A6 FBXO11 PRKAR2B PLPP1 GPATCH8 TNFAIP6 KIF26B RPS5 THOC2 ACTA2 RTF1 RPS14 NRXN3 PALMD ASB3 SERF2 MT2A ADK COP1 DDX21 RPN2 DENND4C SRRM1 ATP5PD MTDH MTPN IKBIP GPBP1 TRIM13 N4BP2L2 PLIN4 FBXL7 PODN ZNF117 PLEKHA5 CD151 NAALADL2 SCMH1 LSM14A PSMA1 HIF1A SLC1A3 UBR5 GPX4 CIRBP OSR2 CTHRC1 SMCHD1 MDM4 PDE8A RPS27 SASH1 GFOD1 ACVR1C NFAT5 DLAT RPLP2 KANK1 COPZ2 SOD1 MT1E BCL6 NT5C2 ANKHD1 USP25 STK38 CYBA AK1 MVP PRKCE ATF5 LIMS1 RSPO2 NFIX TOM1L2 VDAC2 ACO1 PHIP USP45 ATP5F1E ABCF1 TUFM NFX1 POMP KIF7 RPS25 SCARA5 PRRX1 GPT2 DOCK1 KRT10 SRI TIMP1 LUM COL3A1 SSBP1 PDHX SLC4A7 GPAM S100A10 LGALS1 SS18 CDC42BPA HSPE1 ARL6IP5 MME ANXA6 MBNL1 CBFA2T2 EIF4A1 ABCA6 CDKAL1 TNKS GIGYF2 OSBPL9 SAT1 CTSK PPP3CA SHLD2 SENP6 C1orf21 RPL23A HSPB6 PCNX1 ZMYM2 ANTXR1 PLAG1 RPL7 PRKCA XRCC5 AHR COL21A1 CFH VIT PSMB1 SNX14 RPL8 SKAP2 U2SURP ERP29 CCND1 NDRG1 DOCK4 PGRMC1 SPATA6 DOCK5 TRPS1 PHGDH GAREM1 CBR4 NDUFA6 CTIF COL4A1 PPIB MESD AXL OXR1 FNDC3B SPTSSA USP33 EBF2 CLU RHOA SLC3A2 PDGFD CD81 GCNT1 CAPG DENND2B TTC28 ELOVL5 ZHX3 SH3D19 CRADD MT1X NCAM2 TXNRD1 CACNB2 CCN5 TMTC1 FABP4 LPL KDELR1 FEZ2 EVI5 DCAF10 ME2 TPM1 GABARAP PPARG MID1 RPS3A RPL36 PIBF1 MSMO1 LDB2 COL1A1 CCT7 ABCA9 PHC3 SOBP GSTM3 SCFD2 LAMA2 SMYD3 RORA PEBP1 CHI3L2 NDUFAF6 STOM SMAD6 EIF4A2 ADH5 LPIN1 ADNP CDK14 ZNF680 RPL7A BOC GXYLT2 IMMP2L PRDX6 HNRNPA0 MFAP5 SRP72 LNPEP STARD13 RPL18 EIF3K XPO4 ATP5IF1 SLC38A9 RPS27A FRMD6 RPS15A MCC FAM222B SH3RF1 BIRC6 SCML1 EIF5 EAPP DOCK11 CCDC88A SUB1 STAT3 RARRES2 RPL35A NFIA FOXO1 SPDYE2 TAF15 HSPA5 PPARGC1A SNRPB2 ISM1 NSD1 IFITM3 CCDC85B DOCK10 CD164 CAT KCNK2 NIPBL BCL2 ADIRF VCAN HIBCH COXFA4 REV3L ACYP2 CALM1 ACSL1 MCU NFIB AP3B1 TMEM258 RAB2A SARAF TDRD3 VIM HADHA LAMA4 HEXB MASP1 REEP5 SRSF6 SCP2 EYA2 TRMT10B CLIC1 PLAGL1 SLC35G2 EIF3E CD99 PPIA NAV2 ETFB RBPMS DLG2 PRICKLE2 KIFAP3 LRPAP1 FBXL17 PARK7 RCN3 C19orf12 TPST1 OLFML3 CYB5A STX16 CRLF1 PSMA2 NABP1 NCOA1 FTH1 PDE1C CLMN TENM4 UBB MAK SBDS NTRK2 APOE FIGN CCT3 FAM227B DPYSL2 ATP5MC3 TBL1XR1 UQCRQ LOXL1 PDGFRA S100A16 MTR SYNE2 TPM2 ACACA ATP5MF BMPR1B RBM39 MT-ND4 KMT2E ATXN7L1 ELN HSDL2 FNBP4 SOD2 SERPINH1 STXBP5 PBX3 SYNCRIP UGGT2 XYLT1 HEBP2 RNF19A ANK2 EEF1D JMJD1C ADARB1 CFLAR PLAC9 ZNF302 ZBTB16 SGCD LRP1 TCF12 C1RL SFRP1 THRB INSIG1 CHKA NDUFB9 NDN CCPG1 RPS16 VKORC1L1 SESN3 DYRK1A AMD1 SNX6 LURAP1L HS2ST1 HMGA1 EHMT1 CTSL FERMT2 PRKDC DNAH14 PDLIM2 CNPY2 DLC1 COL6A1 RPS19 SLIT2 WNK1 COX6A1 BSG LAMTOR4 TASP1 ST13 ATOSA GRID2 CACHD1 LARGE1 OGA ZEB1 EIF5B RUNX1T1 ACLY RIC1 EEF1A1 SH3GLB1 FKBP11 LRP1B CFL1 ITGBL1 CAST B2M PRG4 AKT3 ITGA5 ANGPTL1 TMSB10 ADH1B RNASEK WNT5A ADM ACAT2 OAZ1 OAT AGT MXRA8 CMSS1 LAMP1 GABARAPL1 MORF4L1 TRIP12 ZFX BNC2 FYRD1 UBE2K UBR3 MORF4L2 TRPM7 BICRAL SSB SCARB2 LUC7L3 ODF2L LHFPL6 RNF24 SHOC1 ANPEP MON2 TAX1BP1 GDI2 SMAD9 TMBIM6 LSAMP CSTPP1 CHSY3 LGALS3BP PECR ID2 SPARCL1 EDIL3 EBF1 MAP2K5 CYBRD1 LPCAT3 LXN AOC3 CYP4B1 NRDC GAPDH CUL4B RPL17 SEC31A PLTP ATP6V1G1 NAV3 CELF1 RPL12 SNED1 MMP2 LPAR6 RPS21 UBXN4 FBXL5 ZNF10 CPE SOX5 VPS13D RNF111 TANC1 FDPS ARFGEF1 RPL3 ADD3 ATF7 PDIA6 ETFA GAS1 GHITM CLTA SLPI SIK3 RPS2 RABGAP1L CERT1 ITGB1 AKR1B1 RPL37 PRH1 PSAT1 NALF1 SREBF1 SON RALGPS2 BMPR2 FHL1 DDR2 ATL2 NUCKS1 AGO3 XRCC6 FADS1 EIF3G PAN3 LUC7L2 ARL6IP1 EXOC4 ZFAND3 NAP1L1 KIF5B TMSB4X TFCP2 NNMT PPP1R14B RERE ENO1 SCLT1 RABAC1 FOXO3 EXT1 IGFBP5 ATP1B1 ZBTB35 RPS6KC1 LAMB2 SERBP1 MMP24 MYL12B SUGCT FAU ZFPM2 LMNA ARID2 PCCA SLIT3 VCAM1 DSTN FN1 LPAR1 GBE1 ABI3BP CUTA MACROD2 RAPH1 SETD5 R3HDM1 PKM ETV6 RNPC3 NPR3 S100A13 ZNF292 PDIA3 CCT6A GULP1 MAP4K4 H3-3B DHRSX ANXA5 IK AVL9 SDCBP ACSF2 CPQ RUNX1 SNX9 GPC4 SRGAP1 CCT5 STAG1 POLR2L HNRNPA2B1 RNASE4 MYL12A HSP90AB1 MCFD2 UGP2 PDCD6 ARHGAP10 PCK1 TGFBR3 IFT80 MAGED2 UVRAG FKBP1A TSPAN8 MYO9A RBMS1 NDUFC2 COMT SERPING1 MITF PDE5A AFF4 OSTC TWIST2 ZNF565 CKB ATXN1 SULF1 ADAM9 CHCHD3 ATP5ME SERPINF1 HSPD1 SOS1 TCF25 TANK C1S LIPE UST PTPRG RASA1 TENT2 MSRB3 RAC1 NACA GLIS3 CTSB FUS HIVEP3 ROCK2 F10 RPLP1 HIPK2 ATP9A ZBED3 IDI1 CYC1 PKN2 RPS3 DRAP1 SUCLG2 ADAM10 EIF2B3 INSR PFN1 TTC3 RPL36AL CAV2 ATRAID DSEL OGN ANXA2 PRNP SNX3 HAS2 SSH2 SCAF8 LDHB POLE4 CKAP4 RIC8B PUM1 SERPINE2 SGK3 TOM1L1 RCN1 APOL6 ARPC1B ADAMTS12 PITPNB UCHL1 VGLL3 NEXN NFKBIA CCDC80 ITPR2 ASCC3 ACSS2 TRAM1 PTPN13 ANKRD12 SOD3 THADA YBX1 TRA2A CEMIP STK3 RPL23 RPS6KA2 NUMB PPP1R12A MAGI2 KLB ATP13A3 PGD GRK3 TBC1D4 SPTBN1 KLF12 RDX PARVA VMP1 CCT4 PTGIS GLS PRKAR2A HILPDA ATP5MC2 RETSAT IFNGR1 PID1 FAM219B ALDH2 PSMC5 COL5A3 AKR1C3 ELL2 BICD1 TAGLN SMIM14 CD34 UBR1 FRMD4A EIF4A3 PCMT1 INVS DIAPH2 DENND5B SPG11 POLR2J3 VCP SGCZ RPS8 AKR1C2 WIPI1 SPARC KANSL1 ATP1B3 CRLS1 HERC1 ESD HSPA1A DAD1 TM4SF1 METAP1D NDUFB10 GSTP1 DECR1 CBLB SUPT16H TCEAL4 FKBP5 PDS5A ACAP2 SPIDR PCMTD1 NEK1 FOXP1 DUT RHOBTB3 COL5A1 PICALM MYC DCN CHCHD2 TUBB3 HNRNPF PLCXD3 TUT4 EIF1AX ANKRD28 PDGFRB HIBADH RAD51B COX6B1 PRDM2 LOX ATP5F1A ZNF708 MCCC1 PSIP1 HMGCR STK17B JUND CD248 SEC24D MGP DDX5 LRCH3 RPL31 DTNA CEPT1 ZNF518A GNAS BZW1 PITPNC1 CAMSAP2 EGLN3 NEK10 RAMP2 BASP1 RAB13 KLHDC2 RPL39 DGAT2 CS ASAP1 UBA52 MT-CO2 AP2S1 TACC1 CAMK2D AHNAK ZCCHC7 PTPRK ARPC5 THRSP RPS13 ACSL5 RPL27A FLRT2 DENND2A HERPUD1 NRCAM LRBA RPL6 USP15 BBS9 LRP10 ELF1 RPL32 MACF1 ERLEC1 PSMA4 ID1 PCNX2 SYPL1 COMMD1 ABCC1 SH3PXD2B NDUFS5 SHPRH RPLP0 FHL2 PPP6R3 IGFBP7 HNRNPU VPS13B RPL18A CST3 BEX3 DLG1 RPS10 PRR16 CCN2 ADAMTS6 NRP1 ZNF521 RNMT TMCC1 SLC22A23 NDUFA13 DDOST COL6A3 HMCN1 TNS1 ASTN2 NEGR1 HES1 DKK3 GSE1 RAB11A USP34 TMEM50A SRGN CTNND1 ITGA7 FYN CLASP2 DEPTOR ZRANB2 PACS1 RPL29 CDH11 ZNF609 NSRP1 SLC41A2 EIF5A FARS2 LMO3 TMEM164 CES1 RBBP7 STAU2 SP100 ROR2 MT-ATP6 SERPINE1 HIPK3 SERPINA3 TIMP3 FSTL1 G6PD SRSF11 MAP4K3 RPS28 CACNA2D1 TCEAL9 LAPTM4A MGST1 PAM SUMO2 EMC7 ERBIN SMAD3 SLC25A3 WWTR1 GRN PRSS23 SNX2 SELENOM AOX1 PSMA7 HMGCS1 COG5 TCF4 PHLDA3 GSTO1 ALDH1L2 CCDC91 BICC1

Column: iovs-62-9-24_s004.xlsx-Table-S6-Table_S6_Pseudotime_analysis_of_genes_in_Figure_3c
Caption: any adipogenic-like cells at 0, 5 and 31 days of culture (Supplementary Fig. S2a–c, **Supplementary Table S2**)  Supplement 4
Genes (1531): GPATCH11 NR2F2 NEGR1 APCDD1 MSMO1 TMEM117 ABI3BP RPTOR CDH11 KALRN ZNF608 SMAD9 UBA52 TANC1 UVRAG SMYD3 NBEAL1 SEPTIN9 RPRD1A DTX1 STBD1 EXT1 MTHFS FAF1 RPN2 HK2 TAF15 MPHOSPH9 CLASP1 RPL11 PTX3 MAML3 TGFBR3 ADAMTS12 SETBP1 LHFPL2 ZNF518A PECR SLC7A13 PEBP4 RPL13 VGLL3 CDKL5 PLEKHH1 RPS12 CALU PPARGC1B CSAD RPS27A SNAPC1 CYBRD1 FERMT1 FDPS VIT SORT1 AKAP19 CTSK RPS29 CD63 TOM1L2 CXCL12 SPDYE2 ITGB1 HLA-A CD248 EIF4EBP2 NDUFAF6 PER3 PDK1 LSS NEK9 BOC DKK1 SNX1 EEF1A1 SESTD1 COL24A1 MTOR TRARG1 CALCRL RGS12 SIK3 DHX34 HSD11B1 ZNF589 ADH1B SOS2 ARHGAP29 SOBP ZC3HC1 GPC4 TBX3 NAALADL2 HIVEP3 TMEM64 LETMD1 TMPRSS5 RETSAT CPPED1 PIK3R3 FGFR1 SNAI3 SYNE2 TRIO TOMM70 HSPB1 B3GAT2 ADGRL1 ANO5 MAPK10 ENO1 TRPC4AP HSD17B4 LGALS3 ARRB1 SMIM3 PI16 NFYB RORB STMN2 FGL2 RPS9 SERPING1 UBE2G2 CEBPA ABCG1 ACLY APOD GBE1 TCEA1 PDHX FGF7 SUOX CDK15 INSIG1 ASS1 FAR2 GSTA4 GPX3 PNPLA2 NPAS2 GRN ATL2 SLC44A1 PIGL NEXN CLYBL OSR2 CLU COL5A3 C19orf18 MTCP1 IFI16 AQP7 DRC9 XYLT1 RPS2 MYO1E PRELP DPH6 ARMC8 ANO10 PPP2R1B CD59 SLC22A23 PCOLCE2 PCED1B ANGPTL1 ATP11B SLC38A2 PTPRG ACO1 KIF7 BMERB1 NPR3 TACC1 SPRY1 MAST2 ARHGAP20 RNF150 ACSL5 NFE2L2 HMGCS1 CBX6 CPEB4 PODN SAT1 ADK RPL26 SGK2 TIGD7 RPL5 CRYBG1 HS2ST1 BCL2 HLA-B ATP6AP2 MKRN2OS SLC25A18 SLC2A6 MORF4L1 TRAPPC13 ACSF2 PARK7 EHBP1 SVEP1 PIGZ CMIP DTD2 ZNF398 GREB1L SPCS1 DNAH14 RCOR1 SHLD2 SMIM8 PDE7B SH3PXD2A TPT1 USP6NL FIGN HFE DGAT2 UBASH3B FAM13A RPL18A CCN5 HNRNPK C1GALT1 AGPAT2 SLC22A3 MDFIC PDE8B REXO2 RPL23 EXOC6 GLIS1 RHOBTB3 LPAR1 CHD7 ZBTB46 MECR MT-CO3 ZNF827 KIAA0408 CST3 ZNF609 RNFT1 CD46 RPL10A EPB41L4A MAPT ZHX1 ABLIM1 SRP14 PCK1 GRHL1 ARHGEF9 ETFDH CNTFR ABCA1 TMEM120B DNAJC25 ADAMTSL1 H3-3B GPAT3 EDIL3 APOL6 SFRP1 TENM4 COX10 ZNF354A RPS23 WDR88 ZNF521 SCD GAREM1 SPOCD1 MACROD2 FAM89A CERT1 INTS9 GSN TFB1M RPL7A DLC1 ZFHX4 LARP4B POLR2J3 OLFML3 APBB2 RPS6 ABCA9 MSI2 TPM4 RRN3 B2M ALDH1L2 ATR RPS15 ANP32A PPIP5K1 GATD1 OXNAD1 PNRC1 UBE2W TEF SOS1 CAV1 ARHGAP32 STAT3 CRLF1 CAMK1 STRN3 ZNF493 RMND1 RPL37 RPL36A NNAT CCNB3 GPAM EYA2 NBPF11 PPARA MDM4 TGFB2 ITGBL1 GOLIM4 FLVCR1 RIGI NFIX SCARB1 SCARA5 BOK ADCY1 RCL1 DCAF10 SLC25A3 ACAD11 PPARG AXL CXCL17 DECR1 PNPLA3 DDAH1 ACVR1C SRSF6 TMEM132C OSTC PDE1C DHRS3 RALGPS2 NNMT LIMD1 MANEA RPS27 SCPEP1 FRMD4A MPC1 CLMN PLSCR1 ITSN1 SHISA6 GIPR RPL37A AHNAK LNPEP DCTN4 PSMA7 COG5 LGALS12 AK9 RPL32 DIXDC1 COMT RPL34 RPL30 RPS21 MAB21L1 ZEB1 CACNB2 SEC62 PRXL2A RPS16 ARID1A IDH1 ACTB MT1X HSPA8 ARHGAP31 CCDC88A SOX6 TLN1 SH3GLB1 CSKMT ADIPOR2 SERF2 LRRC8C PTRH2 RFTN2 HSP90AA1 COMMD10 GTPBP10 FOCAD ID3 EYA4 CGGBP1 SYNE3 GRK3 GFOD1 MEGF9 PGBD5 NME2 RDX SCMH1 FHL2 TCERG1 NABP1 DENND2B WDPCP DIS3L2 TMCO4 MXD1 RPL13A UBB WWTR1 PRRX1 PDGFRL ITPR2 UBL5 ADAM12 ACAA2 AOC3 ECHDC2 HEATR4 MCAM MTG1 CROT SNX9 NSMAF NLK CUX1 TRAF3 RPLP0 SYNE1 ACY1 SLC1A3 PLEKHG6 RPS20 HSPA5 NUCLEOLIN SIL1 ZNF708 C1R PJVK NSD1 SLC7A6 GABARAP GNG2 TAGLN UBXN2A ACER3 TSEN2 COL3A1 LPXN TIMP2 ADAM17 TMEM59 EPRS1 SAMHD1 AOX1 HMGCR SEPTIN7 ELOVL6 ZNF254 SHOC1 DIP2C MCCC1 ANGPTL4 CACUL1 PRDX1 GXYLT2 CCDC18 TMEM266 NAT9 SKAP2 PTGIS GAS2L3 RPL39 GTF2I ME1 FAM184A ACER2 KTN1 SSBP2 AGFG1 CDK6 SRPX2 PPP1R12B UBE2E2 RREB1 ME3 CALM1 BCL6 HSP90B1 TF RPS6KA2 PRKAG2 PLCXD3 LRPPRC EIF1 ADAM32 BMPR1B ZEB2 RPS5 MAGI1 ZNF91 TMA7 P2RY12 SEMA3A S100A6 HMCN1 NUP88 TRAM1 MT2A PLAT DOCK11 RPS17 BTG1 MRAP IGFBP2 PANK3 ELN RIMKLB POLK NOP2 GPHN FOXJ3 VIM GCNT1 LCP1 DCAF5 FILIP1L CCDC91 FBN1 TMEM170B ADM NRDC UBR3 HIBADH CYB5A RPS11 PLIN5 PTPRK SYN2 HSD17B7 ANKRD17 VPS45 C19orf12 EYA1 SETD5 RPS4X POLR2L SIPA1L1 LBP ZNF106 FBN2 DENND5B EEFSEC FAM241A PPTC7 RPL27 MMP19 HERC1 PHYKPL OGA WDR41 IL33 CEPT1 ACACA ZNF253 RAB11A IQSEC1 DENND4C HEATR5B EEF2 CENPL LAMA2 PHLDB1 COL6A1 APLP2 MTHFD2L PPM1L FADS2 NME9 ZNF831 RNF125 TLE1 STARD4 SFXN4 PILRB TAOK3 ANO6 RPAP2 CCPG1 RABAC1 EPB41L1 ANTXR1 EPB41 WDR7 LDHA PLIN1 SLC19A2 TMEM164 ANAPC1 EMG1 PSAP DTWD2 OAF MVK UQCC1 UCHL5 KANTR ARL6IP5 MID1 MT-CO2 PLAAT5 PPIB ALDH3A2 NUAK1 CYB5B SDCBP ABHD3 AZGP1 CD99 ZKSCAN1 CRLF3 FASTKD1 EIF5 TBC1D4 KIAA1958 ME2 PSIP1 ACO2 GCLC CDK8 MTHFD1 PLIN2 BCKDHB SOD3 RDH11 G0S2 CKMT2 PC SCAMP5 PHF7 KANK1 GAS6 SRCIN1 TMEM45A RPL23A USP45 FAM219B EFEMP1 PACC1 S100A10 LIMS1 ZNF584 ADAM29 KIF26B CLK4 RBMS1 ATOSA ELOVL5 LOXL1 FN1 KPNA1 NAMPT LGR4 ITGB5 ANKDD1B LMAN1 FAU HOOK2 KCNK2 CPE ACSS2 PAM FTCDNL1 ADAT2 MESP1 RNH1 SEC63 NQO1 LMAN2 SERINC3 CACNA2D1 MMP2 KCNB1 MOGAT1 GSK3B ZNF721 RTN4RL1 SUMO2 HINT1 PCOLCE NR3C1 ANXA1 KLF9 SPATA6 PIK3R1 TNFRSF19 ATXN2 LMO3 COMP MAP1B LMO4 VKORC1L1 CDH20 PLEC MGLL ISLR PRKN IHO1 COL4A1 PTPN4 NHLRC3 ARF4 USP53 KLF15 DAB2 TNPO1 ZMYM5 APOE CPEB1 ZBTB43 FBLN2 TOB2 VWA8 RASA1 MRPL1 LIN7A MYL6 HES6 RPS24 STAT5A DHDDS PTGER3 MLYCD ZSCAN5A THSD7A MSH3 DYNLL1 RERE ALAS1 SOX5 HSP90AB1 ZNF644 STK17B CHAD RPS27L PTPRM RACK1 MAP2K2 TUBB TRPS1 CRY2 VSIG10 COL6A3 TUBA1A CDH23 C1S MYH10 TLE4 PICALM IDI1 ZMYND8 MSRB3 RHOT1 ZNF30 ZNF117 PPP6R2 DCN NPM1 SERPINF1 RPL18 MEST STAU2 KCNE4 CEMIP CD36 CHD1 ARPC5 NUPR1 CALM2 ZNF654 ACACB PTMA RPS7 PSD3 GLCE PRPF39 GKAP1 FOXO1 FGF1 PRKD1 PGM1 FARS2 MAP7 RPL27A ATP1A2 TMSB4X R3HDM2 ALK CAVIN3 MFGE8 OGN HERPUD1 ACSS3 PKM MADD PDIA6 GFPT1 DDI2 PTAR1 MSRA ACVR2A SPATA9 ARPC3 ANXA5 MACROH2A2 DRAM1 TMEM135 GPD1 ABLIM3 NT5C2 ZFP36L2 FHIT LRRC8B ZYG11B SCYL2 FGR EDF1 ELP4 TMTC1 AP3B2 ZNRF1 MAFB HIBCH MYL12A PCDH9 SELENOI AMOTL1 CYRIB MTMR3 ADAMTS15 CEACAM1 ADAMTS4 PCCA CTHRC1 FSTL1 TXN RPL17 PDZD2 ABHD5 TMCC1 SLC19A3 GLYCTK AP2S1 GRID2 MMD ALDH1L1 IFITM2 RRBP1 COL21A1 C2CD2 SLC4A7 PGP MTERF4 ZNF565 ACYP2 ZNF430 FGD4 COBLL1 RPS13 HDHD3 ACTN4 FABP5 ACOT2 PDE3B PIK3CA RPS18 PDE4D JRK RPL10 CAT ELMOD3 DIP2A ZNF248 MCTP1 MRTFB MRRF GPT2 SIAH1 LDLRAD3 CDKN2B SMIM14 TMEM53 C6 MYCBP2 KLHL20 ERV3-1 ACTG1 FNBP1L C14orf180 ID2 CHCHD10 ACSL1 NR1H3 RPLP1 COG7 MARCKSL1 ANKRD28 EMP3 NAV2 RNPC3 TMED5 TMSB10 HADH THRSP CLDN11 PEAK1 SLC25A16 BASP1 RGMB THBS1 RPL3 ATF2 PKN2 PALMD EXTL3 IRS2 RBM6 DLAT SLC27A1 RXRA RPL35A LIPE DNMT1 CFL1 CCN2 TENM3 PABPN1 SMC4 KATNAL2 PDP2 MXRA8 GPR137C PRSS23 PLA2G2A TPM2 MFAP5 MASP1 AK4 RPS3A IGFBP7 USP25 ERCC8 PRH1 KCTD1 PRR5 ITIH5 MYL9 TXNDC16 HELZ RPL12 NET1 SDC2 CDH2 ZBED3 ASPA CRLS1 OSBPL11 PARD3B GADD45G PRKX GBF1 PREPL LTBP2 MGP SORBS1 RDH5 GHR TIMP1 RPL7 LMNA JAK1 ABCD2 HNMT SNX3 OLA1 RBPMS MRAS FADS1 DCLK1 MTAP COL1A2 NRCAM WNT5A PLPP3 TWIST2 AFG1L ESRRA ZMYM2 E2F3 GAPDH ITM2B PMP22 BMPER TSHZ2 PLAAT3 GDAP1L1 THEMIS2 MCCC2 GGT5 GPX8 ADAMTS6 APBB1IP SULF1 CMTM7 PPP1R16A FOXN2 DUSP4 LAPTM4A PRDX3 KCNIP2 MEF2C AKAP10 H3-3A DST TCAIM CFH LPIN1 ADAMTS9 RPL21 PRKAR2A ANKUB1 MMP24 UBC FRMD8 RPSA HILPDA AHR NUBPL TTLL7 FAM222B ZNF462 TMEM232 TXLNG PHKB ATP9A ABCA6 MOSPD2 AIG1 USP24 MLIP LDB2 CHI3L2 INSR PPM1B MT-CO1 RIC8B LPAR3 CCN1 AP2M1 H2AC6 SLC25A35 GAS1 TRIM66 THSD4 KDM4C RPL8 SBDS NFIA PRKAR2B GSE1 NAA25 MGAT3 NFATC3 MACF1 SHMT1 STAT1 PLS3 PLIN4 URGCP RPL31 NFX1 KLB HADHB EPS15L1 RPL4 PDGFRB MYOF FLNB TMTC2 SMYD4 LRBA RPL9 ZNF146 ACAD10 COL4A5 NACA SGCG MYL12B AKR1C1 USP33 ACSL3 AHCYL2 ITIH1 FTL TCEAL4 PHGDH CNIH3 CACNA1C TPR EIF2B3 FHL1 AFF1 RAP1GDS1 FRMD6 TSPAN14 DAAM1 HEBP2 MCF2L2 ITGA7 DYNC1I2 TCEAL9 KIFAP3 WWP1 STRBP PGK1 CASK LMOD1 SPON1 S100A11 COL1A1 VPS13A C1orf21 RHOA EIF4G2 PAPPA S100A4 BRAF PGD SLC16A7 EIF4E MRC2 AKAP12 AIFM2 SRSF4 TNFRSF21 TLN2 VCAM1 CALD1 GEM LPL MT1E PLOD2 HLA-C KCNK10 SLC26A5 ZDHHC9 MMAB RPL24 MAP3K1 CTSA SERPINE2 HSDL2 LOX XRRA1 ZFTRAF1 PRR16 RPL35 PDGFRA RAC1 PHC2 PPP2R5A NARS2 CDH12 CMYA5 CDC42EP4 PIAS2 FABP4 SCML1 CYP4F12 POM121 WDR3 UQCC5 ANK3 ITGA6 SKP1 SYNPO2 SLC2A5 NPW DDHD1 SMAD3 ECHDC1 PDE1B DTNA RPL19 SLC25A1 BCL2L13 NDUFV3 AAK1 RPL15 SPTBN1 FBLN1 TXNRD1 FZD4 STAT5B CALR METRN CHP1 NAV3 RPS28 RSAD1 ENOX1 C16orf46 RSPO2 IL17RE PSMC5 GRK5 CKB PLCL1 TMEM98 XRN2 TMBIM6 R3HDM1 EMP1 SCRN2 GYG2 LYPLAL1 HADHA SCAPER CSTB ZNF44 EPHX1 MT-CYB CHCHD3 PANK1 RPL36 SELENOP OSBPL1A CEBPD TRHDE TRIM24 RPL29 SSR4 GPC5 IGFBP4 RCN1 MME HIGD1A NLGN1 SOD1 PALM2AKAP2 CCNT2 RPS25 UACA METAP1D MRPS25 KIF13A ACOX1 KIAA0232 SPART FGFR2 FAT4 TMED10 PDGFD CCDC80 ASTN2 DIP2B TPI1 CAMKMT MLXIPL FASN GLCCI1 PLEKHA7 RASSF4 LRIG1 HACD2 LRP1 NTRK2 LAMP1 RABGEF1 LARGE1 FBLN5 LGALS1 CHKA AQP3 APLF NOTO LBHD1 DYNC1I1 EID1 GALNT2 TRA2A JARID2 IP6K2 PDIA3 MKNK2 EPB41L5 ISM1 ING2 PPARGC1A CELF1 ENOSF1 SELENOM SNRPD2 POR TPRG1 LSAMP DENND4A PRPSAP1 PDK4 POLR1A SIK2 TRAPPC10 OAZ1 VILL GLDN PDGFC DCLRE1C PPP1R9A FBXL7 MVD FLNA BCAT1 QTMAN GLUL TUBA1B BEX3 LONRF1 ZNF586 CAV2 LPCAT3 IBTK DNHD1 KIF21A BICC1 PDE8A L2HGDH WDR37 SFRP4 SLPI S100A13 DPYSL2 EVL MIF TPM1 GPATCH8 CFD RAN SLC66A2 QKI UBAP1 RNF111 ENAH RPS8 FLVCR2 PEX11A H2BC21 TACC2 MINDY2 FTH1 MMP28 FFAR4 ARHGAP42 MARCKS CPEB3 ZNF680 ZNF750 ANXA2 HAVCR2 SNTB1 ZNF714 ANKRD36C OMD MBP PAN3 ASPH CYB5R5 KIF1B NAA50 RPS15A TIMP3 KLHL23 NEDD8 AMBRA1 RPL41 CSPP1 SLTM H2AZ1 TTC7B ADAMTS1 BTG2 COL4A2 RTN3 ADD3 ADIRF GPNMB PLAC9 KAZN ABCC9 ASAP1 RUNX1 COL6A2 IGFBP5 GALNT15 ADIPOQ ETFA VCAN PEX14 ROCK2 SDHAF4 PPIC ZXDC ID1 ACAT2 GAB2 ACOT1 LONP2 GYS1 SPIRE1 RPS14 HTRA1 MBNL2 COX7C EEF1G FBXL17 GGCT SLC25A33 SLC25A51 USP49 MGST1 PRKCE STARD13 SLC7A6OS MVP ST3GAL4 CYP46A1 LVRN COL27A1 STX11 CSNK2A1 EIF4A2 EEF1B2 DEPTOR YWHAB EPB41L3 ADAM9 PTPRF STK10 MTMR10 OPHN1 RPL6 NBPF12 DSEL TMPRSS9 MTMR12 CLMP SLC25A20 SLC39A11 EEPD1 CIDEC MAPRE3 DSTN LAMB1 IGFBP6 PFN1 RPL14 COL5A2 IFITM3 WWC1 LMO7 FAM227B ARIH1 ARID5B RAD54L2 NTM ZRANB3 RPS3 RPL28 ABTB2 TMEM131L DLG1 IGF1 ACAP2 SEMA3G FAP FIBIN USP15 FCRLB SREBF1 LARP4 ABHD10 CNN3 ALCAM SCGB2B2 TNS1 DUSP6 LUM MAP3K5 CNST COA1 SNED1 RASD1 PSMA1 ACSL4 ASXL2 PIKFYVE TSPAN5 PBRM1 LGALS3BP CLDND2 RPS19 WDR43 AMPH CS SFRP2 GSTP1
